Paper: PMC11923953
Gene lists read by software from the paper's tables and supplementary files (Rummagene). Names were converted to human gene symbols, whatever the organism studied; row order is not kept.

Column: ADVS-12-2408581-s002.xlsx-Sheet1-HALLMARK_EMT
Genes (200): ABI3BP, ACTA2, ADAM12, ANPEP, APLP1, AREG, BASP1, BDNF, BGN, BMP1, CADM1, CALD1, CALU, CAP2, CAPG, CCN1, CCN2, CD44, CD59, CDH11, CDH2, CDH6, COL11A1, COL12A1, COL16A1, COL1A1, COL1A2, COL3A1, COL4A1, COL4A2, COL5A1, COL5A2, COL5A3, COL6A2, COL6A3, COL7A1, COL8A2, COLGALT1, COMP, COPA, CRLF1, CTHRC1, CXCL1, CXCL12, CXCL6, CXCL8, DAB2, DCN, DKK1, DPYSL3, DST, ECM1, ECM2, EDIL3, EFEMP2, ELN, EMP3, ENO2, FAP, FAS, FBLN1, FBLN2, FBLN5, FBN1, FBN2, FERMT2, FGF2, FLNA, FMOD, FN1, FOXC2, FSTL1, FSTL3, FUCA1, FZD8, GADD45A, GADD45B, GAS1, GEM, GJA1, GLIPR1, GPC1, GPX7, GREM1, HTRA1, ID2, IGFBP2, IGFBP3, IGFBP4, IL15, IL32, IL6, INHBA, ITGA2, ITGA5, ITGAV, ITGB1, ITGB3, ITGB5, JUN, LAMA1, LAMA2, LAMA3, LAMC1, LAMC2, LGALS1, LOX, LOXL1, LOXL2, LRP1, LRRC15, LUM, MAGEE1, MATN2, MATN3, MCM7, MEST, MFAP5, MGP, MMP1, MMP14, MMP2, MMP3, MSX1, MXRA5, MYL9, MYLK, NID2, NNMT, NOTCH2, NT5E, NTM, OXTR, P3H1, PCOLCE, PCOLCE2, PDGFRB, PDLIM4, PFN2, PLAUR, PLOD1, PLOD2, PLOD3, PMEPA1, PMP22, POSTN, PPIB, PRRX1, PRSS2, PTHLH, PTX3, PVR, QSOX1, RGS4, RHOB, SAT1, SCG2, SDC1, SDC4, SERPINE1, SERPINE2, SERPINH1, SFRP1, SFRP4, SGCB, SGCD, SGCG, SLC6A8, SLIT2, SLIT3, SNAI2, SNTB1, SPARC, SPOCK1, SPP1, TAGLN, TFPI2, TGFB1, TGFBI, TGFBR3, TGM2, THBS1, THBS2, THY1, TIMP1, TIMP3, TNC, TNFAIP3, TNFRSF11B, TNFRSF12A, TPM1, TPM2, TPM4, VCAM1, VCAN, VEGFA, VEGFC, VIM, WIPF1, WNT5A

Column: ADVS-12-2408581-s002.xlsx-Sheet1-Partial_EMT
Genes (100): ACKR3, ACTN1, ANXA5, ANXA8L1, APP, ARPC1B, BMP1, C1S, CALU, CAV1, CAVIN3, CD63, CD99, CDH13, COL17A1, COL1A1, COL4A2, COL5A2, COPB2, CXCL14, DHRS7, DKK3, DSG2, ECM1, EMP3, ESYT1, EXT2, F3, FHL2, FKBP9, FRMD6, FSTL1, FSTL3, GALNT2, GJA1, GSDME, HERPUD1, HTRA1, IGFBP3, IGFBP7, IL32, INHBA, ITGA5, ITGA6, ITGB1, ITGB6, LAMA3, LAMB3, LAMC2, LGALS1, LTBP1, MAGED1, MAGED2, MFAP2, MMP1, MMP10, MMP2, MPZL1, MT2A, MYH9, NAGK, NMRK1, OCIAD2, P3H2, P4HA2, PDLIM7, PDPN, PLAU, PLOD2, PLOD3, PRSS23, PSAP, PSMD2, PTHLH, PTK7, RABAC1, SEC13, SEMA3C, SERINC1, SERPINE1, SERPINE2, SERPINH1, SLC31A2, SLC38A5, SLC39A14, SLC7A8, STON2, TAGLN, TAX1BP3, TGFBI, THBS1, TIMP3, TMED9, TNC, TNFRSF12A, TNFRSF6B, TPM1, TPM4, TPST1, VIM

Column: ADVS-12-2408581-s002.xlsx-Sheet1-EPITHELIAL
Genes (168): ABCC3, ADAP1, ADGRG1, ADIRF, AGR2, ALDH3B2, ALOX5, ANK3, ANXA4, ANXA9, AP1M2, AQP3, ARAP2, AREG, ARHGAP8, ARHGDIB, ARHGEF5, ATP1B1, ATP2C2, B3GNT3, BIK, BLNK, BSPRY, C1orf116, CAMK2N1, CAPN1, CBLC, CD46, CD9, CDC50B, CDH1, CDH3, CDS1, CEACAM1, CEACAM6, CKMT1A, CLDN4, CLDN7, CNKSR1, COMT, CTSH, CYB561, CYP4F3, DDR1, DENND2D, DSC2, DSP, DTX4, EHF, ELF3, ELMO3, EPCAM, EPHA1, EPN3, EPS8L1, EPS8L2, ERBB2, ERBB3, ERMP1, ESRP1, ESRP2, EVPL, EXPH5, F11R, FA2H, FBP1, FOXA1, FXYD3, GALNT3, GPX2, GRB7, GRHL2, HES1, HNMT, HPGD, ICA1, IL1RN, IL20RA, INAVA, IRF6, ITGB4, ITGB6, JUP, KCNK1, KLF5, KLK6, KRT15, KRT18, KRT19, KRT7, KRT8, LAD1, LCN2, LLGL2, LSR, LY75, MALL, MANSC1, MAP7, MAPK13, MGST2, MISP, MPZL2, MST1R, MTUS1, MYH14, MYO1D, MYO5C, MYO6, NHERF1, OAS1, OCLN, OVOL2, PERP, PGCKA1, PKP3, PLS1, PLXNB2, POF1B, PPFIBP2, PPL, PRSS8, PTK6, PYCARD, RAB11FIP1, RAB20, RAB25, RABGAP1L, RBM47, RHOD, S100A14, S100P, SCEL, SCNN1A, SDC1, SERINC5, SFN, SH2D3A, SH3YL1, SHANK2, SLC37A1, SLPI, SORL1, SPINT1, SPINT2, SSH3, ST14, STAP2, SYNGR2, TACSTD2, TGFA, TJP2, TMC6, TMPRSS2, TMPRSS4, TNFSF13, TOB1, TOX3, TRIM31, TSPAN1, TSPAN13, TSPAN15, TTC39A, UGT1A1, VAMP8, VGLL1, XBP1, ZNF165

Column: ADVS-12-2408581-s002.xlsx-Sheet1-MESENCHYMAL
Genes (29): AKAP12, ANK2, BAG2, CAVIN1, CEP170, CHN1, COL5A2, EMP3, ETV1, FAM216A, FERMT2, FHL1, GJA1, LGALS1, LHFPL6, MYL9, P3H1, POGLUT2, POPDC3, RECK, SACS, SERPINE1, SOBP, SPARC, SRPX, TMEFF1, TPM2, TUBA1A, ZEB1
